Paper: PMC10150516 (part 9 of 10)
Source: Rummagene, which extracts columns of genes from supplementary tables. Genes are given as human symbols even where the study used another organism, and not in the table's order.

Column: 13073_2023_1179_MOESM2_ESM.xlsx-schwann_cells-Gene
Genes (2173): A1CF, A2M, AACS, AAMDC, ABCA1, ABCA5, ABCC8, ABCC9, ABCE1, ABCF1, ABCF2, ABHD12, ABHD14A, ABI1, ABI2, ABL2, ABLIM1, ABRACL, ACAA2, ACADVL, ACLY, ACOT7, ACOT9, ACSL3, ACSL4, ACTB, ACTN1, ACTR3, ACVR1C, ACYP1, ADAM10, ADAM9, ADAMTS1, ADAMTS8, ADCYAP1, ADD3, ADGRG1, ADGRG6, ADI1, ADIRF, ADRM1, AEBP1, AFDN, AGAP1, AGPS, AGT, AGTRAP, AHI1, AHNAK, AHR, AIF1L, AIFM2, AIG1, AK1, AK6, AKAP11, AKAP12, AKAP13, AKAP19, AKAP6, AKAP9, AKIRIN2, AKR7A2, ALCAM, ALDH1A1, ALDH9A1, ALPK3, AMOTL1, ANAPC5, ANGPTL4, ANK3, ANKH, ANKRD10, ANKRD65, ANP32B, ANP32E, ANTKMT, ANTXR1, ANXA1, ANXA2, ANXA5, ANXA7, AOPEP, AP1AR, AP1M2, AP1S2, AP2M1, AP2S1, APEX1, APH1A, APLP1, APOC2, APOE, APOH, APRT, AQP3, ARF4, ARF5, ARFGEF3, ARG2, ARHGAP5, ARHGDIA, ARHGEF2, ARHGEF9, ARID4A, ARID5B, ARL2, ARL2BP, ARL6IP1, ARLN, ARMC9, ARPC1A, ARPC1B, ARRDC3, ARRDC4, ARSI, ARX, ASAP1, ASAP2, ASCC3, ASCL2, ASH1L, ASL, ASPA, ASPHD1, ATF3, ATG101, ATOX1, ATP1A1, ATP1B1, ATP1B3, ATP2A2, ATP2A3, ATP2B4, ATP5F1E, ATP5IF1, ATP5MC2, ATP5ME, ATP5MG, ATP5MJ, ATP5MK, ATP5PO, ATP6AP1, ATP6V0A1, ATP6V0C, ATP6V0E1, ATP6V0E2, ATP6V1C1, ATP6V1D, ATP6V1F, ATP6V1G1, ATP9A, ATXN10, ATXN2, AUP1, AURKAIP1, AXL, B2M, B4GALNT1, B4GALT5, BACC1, BACE2, BAG1, BAX, BAZ2B, BBLN, BBX, BCAM, BCAP29, BCAP31, BCAT2, BEX1, BEX2, BEX3, BEX4, BEX5, BHLHE40, BHLHE41, BIN3, BLOC1S1, BLOC1S2, BLOC1S6, BLVRB, BMP5, BNIP2, BNIP3, BOD1L1, BORCS7, BPTF, BRD7, BRI3, BRK1, BSCL2, BSG, BTC, BTF3, BTG2, BTG3, BUD23, C11orf58, C11orf96, C12orf75, C14orf119, C14orf132, C15orf61, C17orf75, C18orf32, C19orf53, C1GALT1C1, C1QBP, C1QL1, C1QTNF4, C1orf122, C1orf198, C21orf58, C2CD4A, C2CD4B, C8orf82, CACNA1A, CACNA1D, CACNA2D1, CACNA2D2, CACNB2, CACUL1, CADM2, CADPS, CALCOCO2, CALD1, CALM1, CALM2, CALM3, CALR, CALU, CALY, CAMK2B, CAMK2G, CAMK2N1, CAMLG, CANX, CAP1, CAPN3, CAPZB, CARD10, CARD19, CARHSP1, CASR, CASTOR2, CAVIN1, CAVIN3, CBR1, CBX3, CBX6, CCDC124, CCDC167, CCDC186, CCDC28B, CCDC50, CCDC57, CCDC59, CCDC82, CCDC85B, CCDC88A, CCDC90B, CCN3, CCND1, CCNI, CCPG1, CCT2, CCT5, CCT6A, CD151, CD164, CD200, CD24, CD320, CD40, CD44, CD46, CD47, CD58, CD59, CD63, CD81, CD82, CD9, CD99, CDC123, CDC37, CDC42BPA, CDC42EP1, CDC42EP3, CDC42SE1, CDC42SE2, CDC50B, CDCP1, CDH1, CDH19, CDH2, CDH6, CDIP1, CDK2AP1, CDK2AP2, CDK4, CDK5R2, CDK6, CDKN1C, CDKN2A, CEBPB, CEBPD, CELF1, CELF3, CELF4, CENPC, CENPX, CEP126, CEP15, CEP170, CEP290, CERK, CERS5, CERS6, CERT1, CFAP36, CFC1, CFL1, CFL2, CGGBP1, CHCHD10, CHCHD3, CHD3, CHD6, CHD7, CHGA, CHGB, CHID1, CHL1, CHLSN, CHM, CHMP1B, CHMP2A, CHPF, CHPT1, CHST3, CHST9, CHURC1, CILK1, CIRBP, CISD1, CITED1, CITED2, CKB, CKS1B, CLCN3, CLCN7, CLDN11, CLDN3, CLDN4, CLDN7, CLDND1, CLGN, CLIC1, CLIC4, CLIP1, CLNS1A, CLTA, CLTB, CLU, CMBL, CMC2, CMIP, CMSS1, CMTM4, CMTM8, CNIH2, CNIH4, CNN3, CNOT6L, CNRIP1, CNTN1, COA3, COA4, COA5, COA6, COL12A1, COL18A1, COL1A2, COL4A1, COL4A2, COL5A2, COL6A1, COL6A2, COL7A1, COL8A1, COMMD1, COMMD4, COMMD7, COMT, COMTD1, COPG1, COPZ1, COPZ2, COQ4, CORO1B, COTL1, COX11, COX14, COX17, COX4I1, COX5A, COX6C, COX7A2, COX7A2L, COX7C, COX8A, COXFA4, COXFA4L3, CPD, CPE, CPEB4, CPLX2, CPNE3, CRB3, CREB5, CREBL2, CREM, CRH, CRIP1, CRIP2, CRMP1, CRTAP, CRYAB, CRYBA2, CRYZ, CSNK1E, CSRNP3, CSRP1, CST3, CSTF3, CTBP2, CTBS, CTNNA1, CTNNAL1, CTNNB1, CTSA, CTSB, CTSD, CTSL, CTSZ, CTTNBP2NL, CUEDC2, CUL3, CUTA, CXXC4, CXXC5, CYB561D2, CYB5A, CYBA, CYBRD1, CYC1, CYP51A1, CZIB, DAAM1, DAB2, DACH1, DAD1, DAG1, DAZAP1, DAZAP2, DBI, DBN1, DBNL, DCAF7, DCBLD2, DCPS, DCXR, DDR2, DDT, DDX17, DDX18, DDX24, DDX39B, DDX52, DECR1, DEF8, DEGS1, DEPP1, DESI1, DGUOK, DHRS2, DHRS3, DHRS7, DHRS7B, DIP2B, DIRAS3, DIS3, DKK3, DLGAP4, DLK1, DMAC1, DMKN, DNAJB4, DNAJC12, DNAJC15, DNAJC4, DNALI1, DNM1, DNMT1, DOCK5, DPM3, DPP6, DPP7, DPY19L1, DPYSL2, DRAP1, DSEL, DSG2, DSP, DST, DSTN, DTYMK, DUSP1, DUSP14, DUSP26, DYNC1H1, DYNC1I2, DYNLL1, DYNLT1, DYRK2, DZIP3, EAPP, ECH1, ECHDC1, ECHS1, ECM1, EDARADD, EDEM3, EDN3, EDNRB, EEA1, EEF1A2, EEF1D, EEF1G, EEIG1, EGFL7, EGFL8, EGR1, EGR4, EHBP1, EHF, EI24, EID1, EIF1, EIF1B, EIF2AK1, EIF2AK4, EIF2S1, EIF3A, EIF3E, EIF3G, EIF3H, EIF3I, EIF3J, EIF4A1, EIF4A2, EIF4B, EIF4EBP3, EIF5, EIF5A, EIF6, ELAPOR1, ELAVL4, ELF3, ELL2, ELOB, ELOC, ELP4, EMC10, EMC6, EMD, EMG1, EML4, EMP1, EMP2, EMP3, ENDOD1, ENG, ENO2, ENPP2, ENPP5, ENY2, EPB41L2, EPB41L4B, EPB41L5, EPCAM, EPDR1, EPS8, EPS8L2, ERBB3, ERBIN, ERCC1, ERLEC1, ERLN, ERO1B, ERP29, ERRFI1, ERVK3-1, ESF1, ETF1, ETFA, ETFDH, ETHE1, ETNK1, ETS1, ETV1, EVA1B, EVI5, EZR, F10, F11R, FAAP20, FABP5, FADS3, FAM114A1, FAM131C, FAM162A, FAM174A, FAM174B, FAM20C, FAM229B, FAM3B, FAM3C, FAM50A, FAM89B, FAP, FBLN5, FBXL15, FBXO17, FBXO2, FBXO32, FBXW11, FERMT2, FEV, FEZ1, FFAR1, FFAR4, FGF12, FGF14, FGF2, FGFR1, FGFR1OP2, FIGN, FKBP11, FKBP1A, FKBP2, FKBP8, FLNA, FLNB, FLOT1, FMC1, FN1, FN3K, FNBP1L, FNDC3A, FNDC3B, FNIP2, FOS, FOSB, FOSL1, FOXA2, FOXD3, FRA10AC1, FRMD3, FRMD5, FRMD6, FRRS1L, FSTL3, FSTL5, FTH1, FTL, FUCA1, FUOM, FXR1, FXYD1, FXYD2, FXYD3, FXYD5, FXYD6, FYN, G3BP1, G3BP2, G6PC2, G6PD, GABARAPL2, GABRB3, GAD2, GADD45A, GADD45B, GADD45G, GADD45GIP1, GALK1, GALNT2, GAMT, GAP43, GAS7, GC, GCG, GCH1, GCHFR, GCNT1, GDA, GDAP1, GFRA1, GGA2, GINM1, GKAP1, GLB1, GLIPR2, GLRX2, GLS, GLTP, GLUL, GNAI1, GNAO1, GNAQ, GNAS, GNB1, GNG10, GNG11, GNG4, GNG5, GNPDA1, GNPTAB, GOLGA2, GOLGA7, GOLGB1, GOLT1A, GOLT1B, GOSR1, GPANK1, GPC1, GPC6, GPI, GPM6B, GPNMB, GPR137B, GPR155, GPX2, GPX3, GPX4, GPX8, GRHPR, GRIA3, GRINA, GRK3, GSE1, GSK3B, GSN, GSTA4, GSTO1, GSTO2, GSTP1, GTF2B, GTF2F2, GTF2I, GTF3A, GTPBP4, GTPBP6, GUCY1B1, GUK1, GULP1, H1-0, H1-10, H3-3B, H4C3, HACD3, HADH, HADHA, HAND2, HAX1, HBEGF, HCFC1R1, HEPACAM2, HERPUD1, HES4, HEY1, HIKESHI, HILPDA, HINT2, HIPK2, HIVEP2, HK1, HLA-A, HLA-B, HLA-C, HLA-E, HLTF, HM13, HMG20B, HMGA1, HMGB1, HMGB3, HMGCLL1, HMGCR, HMGN1, HMGN2, HMGN3, HMGXB3, HMOX1, HNRNPA1, HNRNPA2B1, HNRNPA3, HNRNPAB, HNRNPC, HNRNPDL, HNRNPF, HNRNPM, HNRNPR, HNRNPU, HOMER3, HOOK1, HOOK2, HOPX, HOXB2, HPF1, HPN, HS6ST3, HSD17B12, HSD17B14, HSP90AB1, HSPA1A, HSPA1B, HSPA4L, HSPA5, HSPB2, HSPD1, HSPH1, HTRA2, HYAL2, IAH1, IAPP, ICA1, ICA1L, ID1, ID2, ID3, ID4, IDI1, IDS, IER2, IER3, IER3IP1, IER5L, IFFO2, IFI16, IFI27, IFI30, IFI35, IFI6, IFITM2, IFITM3, IFNAR1, IFT25, IGF1R, IGF2BP2, IGFBP2, IGFBP5, IGFBP6, IK, IL13RA1, IL6R, IL6ST, IMMP1L, IMP4, INA, ING2, INHBA, INPP5F, INS, INSM1, IQGAP1, IRF2BP2, IRF6, IRX2, ISG15, ISG20, ISL1, ISYNA1, ITFG1, ITGA2, ITGA3, ITGA5, ITGA6, ITGAV, ITGB1, ITGB1BP1, ITGB3, ITGB8, ITM2B, ITM2C, ITPA, ITPK1, ITPRIPL2, JAGN1, JAK1, JAM3, JARID2, JAZF1, JOSD2, JPT1, JPT2, JSRP1, JUN, JUNB, KANK2, KAT6B, KCNG1, KCNH2, KCNJ3, KCNJ6, KCNK1, KCNK16, KCNK3, KCNMB2, KCNMB4, KCNS3, KCTD12, KCTD9, KDELR1, KDELR2, KDM5B, KDSR, KGD4, KHDRBS3, KIDINS220, KIF12, KIF1A, KIF21A, KIF3A, KIF3B, KIF5C, KIN, KLF2, KLF3, KLF9, KLHL42, KMT2A, KMT2C, KPNA6, KRT10, KRT18, KRT8, KRTCAP2, LACTB, LAMA4, LAMTOR1, LAMTOR5, LAPTM4B, LATS2, LAYN, LBH, LBR, LCORL, LDHA, LDHB, LDLRAP1, LEPROT, LGALS1, LGALS3, LGI4, LHFPL2, LIMA1, LIMCH1, LIMS1, LIN7B, LITAF, LLGL2, LLPH, LMBRD1, LMCD1, LMNA, LMO1, LMO4, LMO7, LONRF2, LOXL3, LOXL4, LPCAT2, LRATD1, LRP11, LRPAP1, LRRC24, LRRC59, LSM12, LSR, LTV1, LY6E, LY96, LYPD1, LYPLA1, LYRM4, LYSMD2, LYST, M6PR, MACF1, MACO1, MACROH2A1, MAF, MAFA, MAFB, MAFG, MAGED1, MAGEF1, MAGOH, MAL2, MAN1A1, MAN2A1, MANF, MAP1A, MAP1B, MAP1LC3A, MAP1LC3B, MAP2, MAP2K2, MAP3K20, MAP3K4, MAP4, MAP4K5, MAP7, MAP9, MAPK10, MAPK13, MAPK6, MAPK8IP2, MAPRE1, MAPRE3, MARCKS, MARVELD2, MAST4, MBD2, MBNL1, MBNL2, MBOAT7, MBP, MCAM, MCRIP1, MCRIP2, MDH2, MDK, MEA1, MEAF6, MED29, MEF2C, MEIS2, METRN, METRNL, METTL14, METTL26, MFGE8, MFSD12, MGAT4A, MGAT4B, MGMT, MGP, MGST2, MGST3, MIA, MIA2, MICOS13, MIDN, MIEN1, MIF, MIIP, MIMS2, MLEC, MLXIPL, MMP14, MMP17, MMP2, MNX1, MOB1A, MOB1B, MOB4, MOSMO, MPC2, MPV17, MRC1, MRLN, MRPL16, MRPL17, MRPL27, MRPL34, MRPL36, MRPL38, MRPL4, MRPL41, MRPL51, MRPL52, MRPL55, MRPL58, MRPS10, MRPS12, MRPS14, MRPS15, MRPS17, MRPS24, MRPS25, MRPS7, MSANTD3, MSC, MSI2, MSN, MT-ATP6, MT-CO1, MT-CO2, MT-CO3, MT-CYB, MT-ND1, MT-ND2, MT-ND3, MT-ND4, MT-ND4L, MT-ND5, MT-ND6, MT1E, MT1F, MT1X, MT2A, MTDH, MTHFS, MTMR7, MTPN, MTSS1, MTUS1, MTX1, MUC13, MVB12A, MVP, MXI1, MXRA7, MXRA8, MYDGF, MYEF2, MYH10, MYH9, MYL12A, MYL12B, MYL6B, MYL9, MYO1B, MYO1D, MYO1E, MYO3A, MYO6, MYOF, MZF1, MZT2A, MZT2B, NAA10, NAA20, NAA38, NACA, NAMPT, NAP1L1, NAPRT, NARS1, NAT14, NBEA, NBN, NCALD, NCOA7, NCOR1, NCS1, NDFIP1, NDRG1, NDUFA1, NDUFA11, NDUFA5, NDUFA7, NDUFA8, NDUFAF3, NDUFAF4, NDUFAF8, NDUFB11, NDUFB4, NDUFS6, NDUFS8, NEBL, NECTIN3, NEDD9, NEK6, NENF, NES, NEURL1, NEUROD1, NFASC, NFE2L2, NFIC, NFIL3, NFIX, NGFR, NHERF1, NHERF2, NIBAN1, NICOL1, NID1, NINJ1, NIT2, NKTR, NKX2-2, NKX6-1, NME1, NME2, NME3, NME4, NNMT, NOL3, NOL4, NOL7, NOP10, NOSIP, NOTCH2, NOVA1, NPAS4, NPC2, NPDC1, NPM2, NPNT, NPTN, NPTX2, NQO1, NQO2, NR0B1, NR1H2, NR3C1, NR4A1, NRBF2, NRBP1, NRCAM, NRIP1, NRN1, NRP2, NRXN1, NSG1, NSMCE3, NT5C, NT5C3A, NT5DC2, NTAN1, NTM, NTMT1, NUCB1, NUCB2, NUCKS1, NUCLEOLIN, NUDT1, NUDT4, NUDT5, NUPR1, NUPR2, OAF, OCIAD1, OCIAD2, OCRL, ODC1, OLFML2A, OPTN, ORAI1, ORMDL2, OS9, OSBPL8, OSER1, OSMR, OST4, OSTC, OSTF1, OSTM1, OTULINL, P4HA2, P4HTM, PA2G4, PABPC1, PAFAH1B3, PAK3, PALLD, PALM2AKAP2, PAM, PAPPA, PAPPA2, PAPSS2, PARD6A, PARM1, PARVA, PARVB, PAWR, PAX6, PBDC1, PBX1, PCBD1, PCDH17, PCLO, PCMT1, PCMTD1, PCP4, PCSK1, PCSK1N, PCSK2, PDAP1, PDCD4, PDCD5, PDCD6, PDE10A, PDE3B, PDE4D, PDE4DIP, PDIA3, PDK3, PDK4, PDLIM1, PDLIM4, PDLIM5, PDLIM7, PDP1, PDPN, PDSS1, PDX1, PDZD8, PEA15, PEBP1, PEDS1, PEG10, PEMT, PEPD, PERP, PFDN2, PFDN5, PFKFB3, PFKFB4, PFN1, PFN2, PGAP4, PGK1, PGM2L1, PGR, PGRMC1, PGRMC2, PHACTR1, PHB1, PHB2, PHF20L1, PHGDH, PHLDA1, PHLDA3, PHLDB2, PHPT1, PHTF2, PIAS1, PIGK, PIGP, PIGT, PIH1D1, PJA2, PKIB, PKM, PLA2G4A, PLAAT3, PLAC8, PLAC9, PLAGL1, PLAT, PLAUR, PLCB4, PLCE1, PLCG2, PLCXD2, PLCXD3, PLD3, PLEC, PLEKHA3, PLEKHA5, PLEKHB1, PLEKHO1, PLGRKT, PLIN2, PLIN3, PLOD2, PLP1, PLPP1, PLPP5, PLS1, PLS3, PLXDC2, PMEPA1, PMP2, PMP22, PNISR, PNMA2, PNN, PNRC1, PNRC2, PODXL2, POLD2, POLD4, POLE4, POLR2F, POLR2J, POMP, PON2, PPA1, PPCS, PPFIBP1, PPIA, PPIG, PPIH, PPL, PPM1G, PPM1L, PPP1CA, PPP1CB, PPP1CC, PPP1R10, PPP1R14B, PPP1R15A, PPP1R16A, PPP1R18, PPP1R1A, PPP1R9A, PPP2R2A, PPP2R3A, PPP2R3C, PPP3CB, PPP4C, PPT2, PPY, PQBP1, PRDX1, PRDX2, PRDX3, PRDX4, PRDX5, PRDX6, PRELID1, PRELID3B, PREPL, PRKAG2, PRKAR1A, PRKD3, PRNP, PROS1, PROX1, PRPF31, PRPF38B, PRSS23, PRUNE2, PRXL2A, PSAP, PSD, PSMA2, PSMA3, PSMA4, PSMA5, PSMA6, PSMA7, PSMB1, PSMB10, PSMB2, PSMB3, PSMB4, PSMB6, PSMB7, PSMB9, PSMC3, PSMC4, PSMC5, PSMD1, PSMD11, PSMD2, PSMD4, PSMD7, PSMD8, PSMD9, PTBP3, PTGR1, PTK2, PTMA, PTN, PTPMT1, PTPN12, PTPN13, PTPN3, PTPRE, PTPRF, PTPRN, PTPRN2, PTPRZ1, PTS, PTTG1, PTTG1IP, PUF60, PXDC1, QDPR, QKI, QPCT, RAB11A, RAB11FIP1, RAB13, RAB1A, RAB25, RAB26, RAB31, RAB32, RAB34, RAB3B, RAB3C, RAB3IP, RAB4A, RAB5C, RAB5IF, RAB7A, RABGAP1L, RABGGTB, RAC1, RACK1, RAD21, RAD50, RADX, RAI14, RALA, RAN, RANBP1, RANBP2, RAP1A, RAP1B, RAP1GAP, RAP1GAP2, RARRES2, RASA3, RASAL2, RASD1, RASGRF1, RASSF7, RASSF8, RB1, RB1CC1, RBBP7, RBIS, RBM17, RBM26, RBM3, RBM4, RBM47, RBM8A, RBMS1, RBP1, RBP4, RBPMS, RCAN1, RCAN2, RCAN3, RCN2, RDH11, RDX, RER1, RERE, REST, RETREG1, REV3L, REX1BD, REXO2, RFK, RFX6, RGS16, RGS17, RGS2, RGS3, RGS4, RGS9, RHBDD2, RHEB, RHOA, RHOB, RHOBTB3, RHOC, RHOQ, RIC3, RIIAD1, RIMBP2, RIMS2, RIN2, RIT1, RMDN1, RNASEH2C, RNASEK, RNASET2, RND3, RNF181, RNH1, ROMO1, RORA, RPAIN, RPH3AL, RPL10, RPL17, RPL18A, RPL21, RPL22L1, RPL23, RPL23A, RPL24, RPL26L1, RPL27, RPL28, RPL3, RPL31, RPL34, RPL35, RPL36, RPL38, RPL5, RPL6, RPL7, RPL7A, RPL8, RPL9, RPLP1, RPS12, RPS16, RPS19, RPS19BP1, RPS24, RPS26, RPS27A, RPS27L, RPS3, RPS3A, RPS5, RPS6KA3, RPS6KB2, RPS8, RPUSD3, RRAGD, RRAS, RRP7A, RSRP1, RSU1, RTN1, RTRAF, RUFY1, RUFY3, RUNDC3A, RUNX1, RUNX2, RUVBL2, RXYLT1, S100A1, S100A10, S100A11, S100A13, S100A16, S100A2, S100A4, S100A6, S100B, SAMD11, SAMD4B, SAMHD1, SAP30BP, SARAF, SASH1, SAT1, SAT2, SBDS, SCAMP1, SCAMP5, SCARA3, SCCPDH, SCD, SCD5, SCFD1, SCG2, SCG3, SCG5, SCGB2A1, SCGN, SCO2, SCOC, SCP2, SCRN1, SDAD1, SDC2, SDC3, SDSL, SEC11A, SEC11C, SEC23A, SEC61G, SEC62, SEC63, SELENOF, SELENOH, SELENOM, SELENON, SELENOT, SELENOW, SEM1, SEMA3B, SEMA3C, SEMA3E, SEMA5A, SEPTIN10, SEPTIN2, SEPTIN7, SERINC1, SERINC5, SERP1, SERPINA1, SERPINA3, SERPINB1, SERPINB6, SERPINE2, SERPINH1, SERPINI1, SET, SETD2, SEZ6L, SEZ6L2, SF3B6, SFT2D1, SFXN3, SGCD, SGPP2, SH3BGR, SH3BGRL3, SH3BP5, SH3GL2, SH3GLB1, SH3PXD2A, SH3PXD2B, SH3YL1, SHC4, SHISAL2B, SHTN1, SIGIRR, SINHCAF, SIVA1, SKIL, SKP1, SLAIN2, SLC12A5, SLC15A4, SLC16A9, SLC22A17, SLC23A2, SLC25A1, SLC25A11, SLC25A3, SLC25A4, SLC26A2, SLC27A4, SLC29A1, SLC29A4, SLC2A13, SLC30A8, SLC35F1, SLC36A4, SLC37A4, SLC38A10, SLC38A4, SLC39A1, SLC40A1, SLC44A1, SLC52A2, SLC75A1, SLC7A14, SLC7A2, SLC7A8, SLC9D1, SLFN5, SLITRK6, SMAP2, SMARCA1, SMARCA2, SMC3, SMCO4, SMDT1, SMIM22, SMIM24, SMIM26, SMIM29, SMOC1, SNAP25, SNCA, SNF8, SNRNP48, SNRPB, SNRPB2, SNRPC, SNRPD1, SNRPN, SNX10, SNX3, SNX6, SNX8, SOBP, SOCS1, SOD1, SON, SORBS1, SORL1, SORT1, SOX10, SOX2, SOX4, SP100, SPAG9, SPARC, SPCS1, SPCS3, SPHK1, SPINT1, SPINT2, SPOCK3, SPP1, SPPL2A, SPRED1, SPRY2, SPTAN1, SPTBN1, SPTSSA, SPTSSB, SQOR, SQSTM1, SRA1, SREK1IP1, SRFBP1, SRI, SRM, SRP14, SRP54, SRPRA, SRSF4, SRSF5, SRSF6, SSBP1, SSBP4, SSH1, SSH2, SSNA1, SSR1, SSR4, SST, SSTR2, SSX2IP, ST18, ST3GAL4, ST8SIA3, STARD10, STAT1, STAT3, STBD1, STIM2, STING1, STK17A, STMN1, STMN2, STMP1, STOM, STOML2, STX10, STX1A, STX4, STX7, STX8, STXBP1, STXBP5, STXBP6, SUB1, SUCO, SUMO3, SUPT16H, SUPT4H1, SURF2, SURF4, SUSD4, SVIL, SWI5, SYNC, SYNCRIP, SYNE2, SYNE4, SYNGR1, SYNGR4, SYNJ2, SYNPO, SYP, SYPL1, SYT11, SYT13, SYT14, SYT17, SYT4, SYT5, SYT7, TACC1, TAF12, TAF3, TAF7, TAGLN2, TAGLN3, TALDO1, TAX1BP3, TBC1D15, TBC1D7, TBCA, TBCC, TBL1X, TBX3, TCEAL2, TCEAL3, TCEAL5, TCEAL7, TCEAL9, TCF4, TDP2, TECR, TENT5A, TENT5C, TERF2IP, TES, TESC, TFAP2A, TFF3, TGFB1I1, TGFBI, TGFBR2, TGFBR3L, TGIF1, TGOLN2, THBS1, THOC6, THRA, TIMM17A, TIMM17B, TIMM44, TIMM50, TIMP1, TIMP2, TIMP3, TINF2, TJP1, TJP2, TKT, TLE5, TLK1, TLN1, TM4SF4, TM7SF2, TMA7, TMBIM4, TMBIM6, TMED3, TMED4, TMED6, TMED8, TMED9, TMEM106B, TMEM106C, TMEM141, TMEM14A, TMEM14C, TMEM160, TMEM165, TMEM176A, TMEM176B, TMEM179B, TMEM181, TMEM196, TMEM208, TMEM230, TMEM236, TMEM238, TMEM263, TMEM37, TMEM45B, TMEM50A, TMEM50B, TMEM54, TMEM59, TMEM61, TMEM87A, TMEM9, TMOD1, TMSB10, TMSB4X, TMX4, TNFAIP6, TNFRSF12A, TNFRSF21, TNFSF10, TNRC6A, TNRC6B, TNS3, TOMM22, TOMM34, TOMM40, TOP1, TOR1A, TOX3, TP53BP2, TPD52, TPM1, TPM2, TPM4, TPP1, TPPP3, TPR, TPRKB, TPST1, TRAF1, TRAM1, TRAPPC1, TRAPPC2L, TRIAP1, TRIP6, TRUB2, TSC22D1, TSEN34, TSFM, TSPAN1, TSPAN11, TSPAN13, TSPAN15, TSPAN2, TSPAN7, TSPO, TSPYL1, TSPYL2, TSTD1, TTC19, TTC3, TTC39A, TTC8, TTR, TUBA1A, TUBA1C, TUBA4A, TUBB, TUBB2A, TUBB3, TUBB6, TUFM, TUNAR, TUSC2, TUSC3, TUT4, TXN, TXNDC11, TXNRD1, TZMP1, UBALD2, UBB, UBE2I, UBE2J2, UBE2M, UBE2N, UBE2S, UBL3, UBL5, UBXN1, UBXN2A, UCHL1, UCN2, UCN3, UFD1, UGCG, UNC13A, UNC80, UPP1, UQCC5, UQCR10, UQCRB, UQCRC1, UQCRQ, URI1, USH1C, USP11, UXS1, VAMP2, VAMP5, VAMP8, VAT1, VCL, VCP, VDAC1, VDAC2, VEGFA, VGF, VGLL4, VIL1, VIM, VKORC1, VLDLR, VMA12, VMP1, VOPP1, VPS13A, VPS13C, VPS25, VPS26A, VWA1, VWA5B2, WARS1, WASF2, WDR1, WDR6, WDR83OS, WFS1, WIPF1, WLS, WNK1, WNK3, WNT16, WNT4, WSB1, WWTR1, XBP1, XRCC5, YAP1, YBX1, YBX3, YIPF2, YIPF3, YPEL2, YPEL5, YTHDC1, YWHAB, YWHAE, YWHAH, YWHAZ, ZBED11, ZBTB20, ZBTB41, ZBTB44, ZC3H13, ZCCHC24, ZDHHC14, ZEB2, ZFP36, ZFP36L1, ZFP91, ZFPM1, ZFYVE16, ZFYVE21, ZHX1, ZKSCAN1, ZNF106, ZNF22, ZNF292, ZNF331, ZNF33A, ZNF33B, ZNF394, ZNF395, ZNF483, ZNF593, ZNF638, ZNF644, ZNF706, ZNF721, ZNF91, ZNHIT1, ZNRD2, ZNRF1, ZSWIM6

Column: 13073_2023_1179_MOESM6_ESM.xlsx-alpha_cell_in_vivo-Gene
Caption: we confirmed seven distinct human islet cell clusters, primarily comprised of endocrine cells (Fig. **6**)  Additional file 6: Data S5. Differentially expressed genes in the different human islet cell clusters from the snRNA-seq studies in vivo
Genes (1456): A1CF, AACS, AAK1, AASS, ABAT, ABCA1, ABCA10, ABCA3, ABCA6, ABCA9, ABCB1, ABCB10, ABCC1, ABCC4, ABCC8, ABCD3, ABLIM2, ABR, ABTB3, ACACA, ACAD11, ACADSB, ACSL1, ACSM3, ACTN1, ACTR3B, ACTR3C, ACVR1B, ADAM10, ADAMTS18, ADAMTS2, ADAMTSL1, ADAMTSL2, ADARB2, ADCY1, ADCY2, ADCY7, ADCY9, ADCYAP1, ADGRA2, ADGRB3, ADGRG1, ADGRG2, ADGRG5, AGAP1, AGBL4, AGFG1, AGO3, AHI1, AKAP6, AKAP8L, AKAP9, ALCAM, ALDH1A1, ALOX5, ALPK3, AMPH, ANAPC16, ANGEL1, ANGPT2, ANK2, ANK3, ANKRD11, ANKRD23, ANKRD39, ANKRD44, ANKRD6, ANKRD7, ANO5, ANTXR1, ANXA4, AOPEP, APBA1, APBB2, ARFGEF3, ARG2, ARGLU1, ARHGAP10, ARHGAP12, ARHGAP18, ARHGAP24, ARHGAP26, ARHGAP42, ARHGAP44, ARHGEF12, ARHGEF28, ARHGEF9, ARID4B, ARL15, ARNT2, ARRB1, ARRDC4, ARX, ASAP1, ASB3, ASB4, ASB9, ASPH, ASTN1, ASXL3, ATG7, ATN1, ATP11A, ATP1B1, ATP2A2, ATP2A3, ATP2B1, ATP2B4, ATP8A2, ATP9A, ATRNL1, ATXN1, ATXN10, ATXN7L1, AUTS2, AVIL, B2M, B3GNT5, B4GALNT3, BACE2, BACH1, BAG3, BAIAP2, BCAR3, BCL11A, BDH1, BEND6, BEST3, BICD1, BICRAL, BIRC6, BMERB1, BMP5, BMPER, BMPR2, BNIP3L, BOC, BPTF, BRAF, C12orf75, C14orf132, C1GALT1, C1orf21, C5AR1, CABLES1, CABP7, CACHD1, CACNA1A, CACNA1C, CACNA1D, CACNA2D1, CACNB2, CACNG4, CADM1, CADPS2, CALD1, CALU, CAMK1D, CAMK2D, CAMK2G, CAMKK1, CAMKMT, CAP2, CAPN13, CAPS2, CAPZB, CARS1, CASR, CASTOR2, CASZ1, CBFA2T2, CBL, CBLB, CBR4, CCDC141, CCDC158, CCDC171, CCDC178, CCDC198, CCDC30, CCDC88C, CCDC91, CCSER1, CD36, CD46, CD99L2, CDC14A, CDC14B, CDC42BPA, CDC42EP3, CDCP1, CDH1, CDH18, CDH2, CDH20, CDH22, CDHR3, CDK13, CDK14, CDK5RAP3, CDK6, CDK8, CDRT4, CDS1, CEACAM1, CEACAM19, CECR2, CELF1, CELF2, CEMIP, CENPP, CEP126, CERKL, CERS6, CFAP20DC, CFAP44, CFAP61, CFAP91, CFAP95, CHD6, CHGA, CHGB, CHKA, CHL1, CHODL, CHRM3, CHST11, CHST8, CHST9, CIROZ, CLASP1, CLCN5, CLINT1, CLIP2, CLIP4, CLSTN2, CLTCL1, CLU, CLVS1, CMIP, CMSS1, CNIH3, CNKSR2, CNKSR3, CNTN1, CNTN3, CNTN4, CNTN5, CNTNAP5, COBL, COBLL1, COL26A1, COL27A1, COLGALT2, COPG2, CORO2A, COTL1, COX10, COX7A2L, CPD, CPEB1, CPEB3, CPNE4, CPNE8, CRACD, CREB5, CRIM1, CRYBA2, CRYBG3, CSGALNACT1, CSRNP3, CTBP1, CTNNA2, CTNNA3, CTNND2, CTTNBP2, CTXND1, CUX1, CYP2U1, CYP46A1, CYRIB, CYSTM1, CYYR1, DAB1, DACH1, DACH2, DAPK2, DAPL1, DCAF6, DCC, DCDC1, DCX, DDX17, DENND1A, DEPP1, DEPTOR, DEUP1, DGKB, DGKD, DGKG, DGKI, DGLUCY, DHX32, DIAPH2, DIP2B, DIS3L2, DISP1, DISP3, DIXDC1, DLG2, DMD, DNAAF9, DNAH12, DNAH14, DNAH5, DNAH7, DNM3, DOCK1, DOCK10, DOCK4, DOCK5, DOCK7, DOCK8, DOP1B, DPP10, DPP4, DPP6, DPYSL2, DPYSL3, DSCAM, DSCAML1, DSE, DSP, DST, DTD1, DTWD2, DYM, DYRK1A, DZIP3, E2F3, ECE1, ECHDC2, EDARADD, EDIL3, EEF1A1, EEPD1, EFCAB13, EFNA5, EIF2B3, EIPR1, ELAPOR1, ELAVL4, ELL2, ELMO1, ELP4, EMC10, ENAH, ENO4, ENOSF1, ENPP1, ENTPD3, ENTREP2, EPAS1, EPB41, EPB41L1, EPB41L2, EPB41L4A, EPB41L5, EPC1, EPDR1, EPHB2, EPN2, EPS15, EPS8L2, ERBB4, ERC2, ERGIC1, ERI2, ERI3, ERICH5, ERO1B, ESR1, ESR2, ESYT2, ETV1, ETV6, EVI5, EVL, EXOC2, EXT1, EYA1, EYS, EZR, F13A1, FAF1, FAM107B, FAM110B, FAM135A, FAM135B, FAM13A, FAM13C, FAM149A, FAM171A1, FAM174B, FAM20A, FAM222A, FAM227B, FAM53B, FAP, FAT1, FBLN7, FBXL2, FBXO11, FBXO34, FBXW11, FBXW7, FBXW8, FCHSD2, FFAR1, FFAR4, FGF12, FGF14, FGGY, FHIP1A, FIGN, FILIP1L, FKBP5, FLCN, FLNB, FMN1, FMNL2, FNBP1L, FNDC3A, FNDC3B, FOXJ3, FOXN3, FOXP1, FOXP2, FRAS1, FRMD4A, FRMD4B, FRMD5, FRMPD1, FRMPD3, FRMPD4, FRRS1L, FRYL, FSIP2, FSTL4, FSTL5, FTCD, FUT8, FXYD6, FYB2, G3BP2, G6PC2, GAB1, GAB2, GALK2, GALNT10, GALNT11, GALNT13, GALNT18, GALNT7, GALNTL6, GARNL3, GAS2, GATA6, GC, GCG, GCGR, GCH1, GCLM, GCNT1, GCNT2, GCNT4, GDA, GFOD2, GFPT1, GGT7, GHR, GLCCI1, GLDC, GLG1, GLI3, GLIPR1L1, GLIS3, GLP1R, GLRA1, GLRA3, GLS, GLT1D1, GLUD1, GNAI1, GNAQ, GNAS, GNB1, GNG7, GOLGA4, GOLGA7B, GOLGA8A, GOLGA8B, GOLGB1, GP1BB, GPATCH8, GPC6, GPM6A, GPR137B, GPR149, GPR158, GPRIN3, GPSM1, GPSM2, GRAMD2B, GRB10, GRB14, GREB1, GRIA3, GRIA4, GRIK2, GRIN2A, GRIN3A, GRIP1, GRM7, GRM8, GSDME, GSE1, GSN, GTF2I, GTF2IRD1, GTF3C1, GUCY1A2, HADH, HAP1, HDAC5, HDAC9, HDX, HECW2, HFM1, HHAT, HHATL, HIP1, HIPK2, HIVEP2, HLA-A, HM13, HNF4A, HNRNPC, HOMER2, HOOK2, HPS1, HS2ST1, HS3ST3B1, HS6ST1, HS6ST2, HS6ST3, HSD17B4, HSP90AA1, HSP90AB1, HSP90B1, HSPA12A, HYDIN, IAPP, IFIH1, IGF2BP2, IGSF1, IGSF11, IGSF9B, IKZF2, IL17RE, IL20RA, IL6R, IMMP1L, INPP4B, INPP5B, INPP5F, INS, INSR, INTS6L, IQSEC1, IQSEC3, IRS2, IRX2, ISL1, ITFG1, ITFG2, ITGB1, ITGB5, ITGB8, ITPK1, ITPR1, ITPR2, ITPR3, JAK2, JAKMIP2, JAKMIP3, JMJD1C, KALRN, KANSL1, KANSL1L, KANTR, KAT2B, KATNAL1, KATNIP, KAZN, KCNC2, KCNC4, KCND3, KCNG3, KCNH1, KCNH6, KCNH7, KCNIP1, KCNJ16, KCNJ3, KCNJ6, KCNMB2, KCNQ2, KCNQ3, KCTD3, KCTD8, KIAA0319L, KIAA0408, KIAA0825, KIAA1217, KIAA1549, KIAA1549L, KIAA1614, KIAA1958, KIF12, KIF13A, KIF19, KIF1A, KIF1B, KIF26B, KIRREL3, KLF12, KLF13, KLHDC8A, KLHL1, KLHL2, KLHL24, KLHL29, KLHL3, KNDC1, KRABD2, KREMEN1, KRTAP10-4, L3MBTL4, LAMB1, LARP4B, LBH, LCLAT1, LDB2, LDLRAD3, LDLRAD4, LDLRAP1, LENG8, LENG9, LEPR, LGR4, LHFPL6, LIMA1, LIMS1, LINC02798, LINGO2, LIPH, LLGL2, LMCD1, LMNTD1, LMO1, LOXL4, LPAR1, LPIN1, LPIN3, LPP, LRBA, LRFN2, LRFN5, LRGUK, LRMDA, LRRC1, LRRFIP1, LRRN3, LRRTM3, LRRTM4, LRSAM1, LSAMP, LUC7L3, LYRM2, MACC1, MACF1, MAFA, MAFB, MAGED1, MAGI3, MAMDC2, MAMLD1, MAN1A1, MAN1C1, MAOA, MAOB, MAP1B, MAP1LC3A, MAP2, MAP3K13, MAP3K15, MAP3K4, MAP3K5, MAP4K4, MAP7, MAP7D2, MAPK10, MAPRE3, MAPT, MARK3, MAST1, MATN2, MBD5, MBD6, MBNL3, MBOAT2, MCC, MCF2L, MCF2L2, MCPH1, MCTP1, MCTP2, MCU, MCUB, MDFIC, ME1, ME3, MED13L, MED27, MEF2A, MEIS2, MEIS3, MEST, METTL16, MGAT4A, MGAT4C, MIA2, MICAL3, MICOS10, MID1, MIPOL1, MIS18BP1, MLIP, MLLT10, MLLT6, MLXIPL, MMP16, MMP26, MMS22L, MNX1, MOB1B, MORC4, MPPED2, MTAP, MTCL1, MTCL3, MTMR7, MTSS2, MTUS2, MXRA7, MYH10, MYH14, MYO10, MYO16, MYO1B, MYO1E, MYOM1, MYRF, MYRFL, MYRIP, MYT1L, NAA20, NALF1, NAPA, NAV1, NAV2, NAV3, NBEA, NBEAL1, NBEAL2, NCALD, NCAM1, NCK2, NCKAP5, NCMAP, NCOA1, NCOA7, NCOR1, NDRG1, NDRG4, NDUFAF2, NEBL, NECAB2, NECTIN3, NEGR1, NEK10, NEURL1, NEURL1B, NEUROD1, NEXMIF, NF1, NFAT5, NFATC2, NFIX, NFKB1, NHS, NIBAN2, NIM1K, NIPBL, NKX6-1, NLGN1, NME7, NMNAT3, NOL3, NOL4, NOVA1, NPAS3, NPNT, NPSR1, NPTX2, NR3C1, NR5A2, NRCAM, NRG1, NRG3, NRIP1, NRP1, NRXN1, NRXN3, NSD1, NT5C3A, NT5DC3, NTN1, NTPCR, NUAK1, NUCB2, NUMB, NWD1, OBSCN, OCRL, ODF2L, OLFM2, OPCML, OPRD1, OPRM1, OSBP2, OSBPL6, OSBPL8, OTULINL, OXR1, P4HB, PAK5, PALLD, PALM2AKAP2, PAN3, PAPPA2, PAPSS1, PAPSS2, PARD3, PARD3B, PARM1, PARVA, PBX1, PBX3, PCDH17, PCDH7, PCDH9, PCM1, PCNX1, PCSK1, PCSK1N, PCSK2, PDCD4, PDE10A, PDE3A, PDE3B, PDE4B, PDE4DIP, PDE5A, PDE7B, PDE9A, PDIA5, PDK3, PDK4, PDS5B, PDX1, PDXDC1, PDXK, PDZD2, PDZK1, PDZRN4, PELI1, PEPD, PEX5L, PFKFB2, PFKP, PGCKA1, PGR, PHACTR1, PHACTR2, PHF21A, PHIP, PHLDB2, PHLPP1, PHTF2, PICALM, PIK3C2A, PIK3C2B, PIK3C2G, PILRB, PIP5K1A, PIR, PITPNM2, PKD2, PKIA, PKIB, PKN2, PKP2, PLB1, PLCB4, PLCE1, PLCG2, PLCH1, PLCH2, PLCL1, PLCL2, PLCXD3, PLD1, PLEKHA2, PLEKHA6, PLEKHA7, PLEKHH2, PLEKHM2, PLK2, PLPPR1, PLPPR4, PLPPR5, PLXDC2, PLXNA2, PLXND1, PMM2, PNISR, POLR1A, POU6F2, PPFIA3, PPM1E, PPM1L, PPP1R14C, PPP1R9A, PPP2R2B, PPP2R2C, PPP3CA, PPP3R1, PPP4R4, PPP6R2, PPP6R3, PPY, PRICKLE2, PRKAG2, PRKAR2B, PRKCA, PRKCE, PRKCG, PRKD1, PRKX, PRLR, PRSS23, PRUNE2, PSD3, PSMA1, PSMD1, PTCHD4, PTEN, PTGER3, PTH2R, PTK2, PTPN13, PTPN3, PTPRD, PTPRK, PTPRN, PTPRN2, PTPRT, PVR, PWWP2A, PYROXD2, QTMAN, R3HDM1, R3HDM2, RAB11FIP1, RAB11FIP4, RAB12, RAB20, RAB27A, RAB28, RAB30, RAB3B, RAB3C, RAB3IP, RAI1, RAI2, RALGAPA1, RALGPS1, RALGPS2, RALYL, RAP1A, RAP1GAP, RAPGEF5, RAPH1, RASA4, RASAL2, RASGEF1B, RASGRF1, RASGRF2, RASSF6, RASSF8, RBBP8, RBFOX2, RBFOX3, RBM26, RBM39, RBM47, RBMS1, RBPJ, RCAN2, RDX, RECK, REDIC1, REPS1, REV3L, RFC3, RFX2, RFX3, RFX6, RFX7, RGL1, RGS16, RGS17, RGS7, RGS7BP, RGS9, RHEX, RHOBTB1, RIMBP2, RIMKLA, RIN2, RMDN2, RNF115, RNF130, RNF144A, RNF150, RNF157, RNF2, ROBO2, ROCK1, RORB, RPA3, RPH3AL, RPL13A, RPRD2, RPS6KA3, RPS6KC1, RPS9, RSU1, RTL1, RTN1, RUNX1T1, RXRG, RYR2, S100Z, SACK1B, SACS, SAMD11, SAMD3, SAMD4A, SAMD5, SAXO1, SBF2, SCAI, SCD5, SCG2, SCG5, SCGB2B2, SCMH1, SCN2A, SCTR, SDC2, SEC23B, SEM1, SEMA3A, SEMA3E, SEMA4D, SEMA5A, SEMA6A, SEMA6D, SENP6, SEPTIN9, SERINC5, SERPINE2, SESN1, SESN3, SESTD1, SETD2, SEZ6L, SFMBT2, SFRP4, SFSWAP, SFXN5, SGCD, SGIP1, SGMS1, SGPL1, SH3GL2, SH3KBP1, SH3PXD2B, SH3RF1, SHISA6, SHISAL2B, SHLD2, SIDT1, SIK3, SIMC1, SIPA1L2, SIPA1L3, SLC16A10, SLC16A2, SLC16A9, SLC17A1, SLC18A2, SLC1A1, SLC20A2, SLC24A3, SLC25A24, SLC25A29, SLC25A34, SLC2A13, SLC2A2, SLC35D1, SLC35D4, SLC35F3, SLC35F4, SLC38A4, SLC39A11, SLC39A14, SLC44A3, SLC45A2, SLC4A4, SLC4A7, SLC5A4, SLC6A17, SLC6A4, SLC6A6, SLC7A1, SLC7A14, SLC7A2, SLC7A8, SLC8A1, SLC8A3, SLC9A7, SLC9A9, SLCO1A2, SLCO3A1, SLCO5A1, SMAD7, SMAD9, SMARCA1, SMARCA2, SMOC1, SMURF1, SNED1, SNRPN, SNTG1, SNTG2, SOBP, SORBS1, SORL1, SOS1, SOX5, SOX6, SPAG6, SPATA13, SPATS2, SPATS2L, SPECC1, SPIDR, SPOCK3, SPTB, SPTSSB, SQOR, SQSTM1, SRBD1, SRD5A1, SRGAP1, SRGAP2, SRGAP2C, SRGAP3, SRPK2, SRRM3, SSR4, SST, SSTR2, SSX2IP, ST18, ST3GAL5, ST3GAL6, ST6GAL1, ST6GALNAC5, ST8SIA1, ST8SIA5, STARD13, STARD9, STAT4, STK32A, STK32B, STK4, STON2, STOX2, STPG2, STRN3, STX1A, STXBP4, STXBP5, STXBP5L, STXBP6, SULF1, SULF2, SUMF1, SURF4, SUSD4, SV2B, SVOP, SYBU, SYDE2, SYNDIG1, SYNE2, SYT13, SYT16, SYT5, SYTL3, TACC2, TAFA1, TANC1, TANGO2, TAOK1, TASP1, TBC1D1, TBC1D22A, TBC1D30, TBC1D32, TBC1D4, TBCD, TBL1X, TCAF2, TCERG1L, TEC, TENM1, TENM2, TENM4, TENT5A, TERF2IP, TET1, TEX9, TFCP2L1, TFEB, TFRC, TGFBR3, THRB, THSD7A, TIAM1, TIAM2, TIMP2, TJP1, TJP2, TLCD4, TLE1, TLE5, TLN2, TM4SF4, TMCC3, TMED8, TMEM108, TMEM117, TMEM120B, TMEM132B, TMEM132C, TMEM132D, TMEM150C, TMEM163, TMEM164, TMEM178B, TMEM179, TMEM181, TMEM184A, TMEM200A, TMEM236, TMEM260, TMEM37, TMEM63C, TMOD1, TMOD2, TMPRSS2, TMTC2, TNFAIP8, TNFRSF11A, TNFRSF19, TNK2, TNKS, TNR, TNRC6A, TNS1, TNS3, TOM1L2, TOX3, TP53I13, TPCN1, TPST1, TRAK1, TRIM13, TRIM2, TRIM37, TRIM9, TRIO, TRMT11, TRMT9B, TRPC4, TRPM3, TRPM5, TSC2, TSC22D1, TSHZ1, TSHZ2, TSHZ3, TSPAN14, TSPAN2, TSPAN5, TSPAN9, TSPEAR, TSPYL2, TTC13, TTC39C, TTLL11, TTR, TUSC3, TVP23C, TXK, UBAP2, UBE2E2, UBE2K, UBR3, UBR5, UBTD1, UCHL1, UGGT2, ULK4, UMAD1, UNC13A, UNC5B, UNC5C, UNC5D, UPB1, USH1C, USH2A, USP20, USP25, USP47, UTRN, VAT1L, VAV2, VAV3, VEGFA, VEGFC, VIL1, VKORC1L1, VOPP1, VPS13A, VPS13B, VPS13C, VPS41, VSNL1, VSTM2L, VWC2L, VWDE, WAC, WASF3, WDFY3, WDPCP, WDR25, WDR59, WHRN, WIPF3, WLS, WNK1, WNK2, WNT9A, WSCD2, WWC1, WWC2, WWOX, XDH, XG, XRN1, XRRA1, XYLT1, YARS1, YPEL2, YWHAQ, ZBTB17, ZBTB20, ZBTB46, ZC3H12B, ZC3H3, ZC3HAV1, ZC4H2, ZCWPW2, ZDHHC11, ZDHHC11B, ZDHHC14, ZFAND3, ZFR2, ZFYVE28, ZHX2, ZHX3, ZKSCAN1, ZMAT3, ZMAT4, ZMIZ1, ZMYM2, ZNF10, ZNF133, ZNF148, ZNF235, ZNF248, ZNF331, ZNF365, ZNF385D, ZNF420, ZNF608, ZNF609, ZNF618, ZNF638, ZNF644, ZNF66, ZNF710, ZNF721, ZNF780B, ZNF83, ZNF98, ZNRF1, ZSCAN5A, ZSWIM6
